Gene lists read by software from the paper's tables and supplementary files (Rummagene). Names were converted to human gene symbols, whatever the organism studied; row order is not kept.

Genes (36): NCAPD2, CDK4, CAV2, TUBB, NCAPH, TGFBR2, ARPC1B, CD93, POLA2, CFD, MIS12, TCP1, CBX3, MCM2, CD44, NCAPG2, CCT2, PLAUR, MMP13, VCL, CDC6, FGFR1, DNMT1, PDGFRA, CCL2, HGF, EDNRA, CALD1, COL3A1, POLR2D, FZD1, LAMA4, GNG12, PIK3R1, POLR2J, CHEK1
Column: oncotarget-07-40200-s002.xlsx-Supplementary_Table_S1-Unnamed_2; oncotarget-07-40200-s007.xlsx-Supplementary_Table_S6-Unnamed_2; oncotarget-07-40200-s006.xlsx-Supplementary_Table_S5-Unnamed_2; oncotarget-07-40200-s003.xlsx-Supplementary_Table_S2-Unnamed_2
Caption: 2, depending on whether they were classified into the low or high-risk subgroups respectively (**Supplementary Table S1**)

Paper: PMC5130003
